Paper: PMC2796484
Gene lists read by software from the paper's tables and supplementary files (Rummagene). Names were converted to human gene symbols, whatever the organism studied; row order is not kept.

Column: v1.xml-Table_I-MCF-7
Genes (6): CDKN2D CDK6 CDK4 TCEAL1 TFDP1 PCNA

Column: v1.xml-Table_I-Unnamed_3
Genes (7): TFDP1 PCNA TCEAL1 CDK4 CDKN2D E2F1 MRPL28
